Paper: PMC1820791
Source: Rummagene, which extracts columns of genes from supplementary tables. Genes are given as human symbols even where the study used another organism, and not in the table's order.

Column: 1471-2199-8-13.nxml--Symbol
Caption: reference genes in our study, the data were analyzed using the geNorm software. Table **6**  Ranking of the reference genes as determined using the geNorm software toolHPRT1/GAPDHB2MYWHAZSDHAACTB
Genes (6): GAPDH, ACTB, B2M, SDHA, YWHAZ, HPRT1
